Gene lists read by software from the paper's tables and supplementary files (Rummagene). Names were converted to human gene symbols, whatever the organism studied; row order is not kept.

Genes (11): ABCC1 SLC22A3 ABCC4 ABCC10 ABCC3 ABCC2 SLC22A4 ABCC5 ABCC6 ABCB1 ABCG2
Column: JBB2011-783528.nxml--Gene
Caption: number of recent studies have evaluated the changes affecting drug metabolism during pregnancy (see **Table 4**)  Pregnancy-induced enzyme-specific changesCYP3A4CYP2D6CYP1A2UGT1A4UGT1A1NAT2

Genes (6): CYP3A4 UGT1A1 UGT1A4 NAT2 CYP2D6 CYP1A2
Column: JBB2011-783528.nxml--Enzyme
Caption: number of recent studies have evaluated the changes affecting drug metabolism during pregnancy (see **Table 4**)  Pregnancy-induced enzyme-specific changesCYP3A4CYP2D6CYP1A2UGT1A4UGT1A1NAT2

Paper: PMC3139199
